Paper: PMC8120187
Source: Rummagene, which extracts columns of genes from supplementary tables. Genes are given as human symbols even where the study used another organism, and not in the table's order.

Column: jcav12p3726.nxml--Gene_Symbol
Caption: Table **1**  Top 50 differentially up- and down-regulated genome-wide genes and all different microRNAs between P-CSCs and Non-P-CSCsCDH11GPM6BRUNX1T1NFIBP2RY5CDH10GLI3ZIC4C7orf4SYCP1BCL11BBOCLOC644773LIMS1ZNF423LOC440117EIF5AKRTAP19-1DPTLOC285419SEC14L4ENPP2ROPN1C5orf13ATP6V0D2
Genes (22): ABCC3, CD55, CDC14B, CTBS, CYP4X1, DNAJA4, DST, GBP3, IFIT1, JUP, KDM5B, MMP1, MSLN, MYO5A, OGT, PIAS3, PKM, SELENOP, SLC66A3, SOCS4, TMEM167B, TTC12

Column: jcav12p3726.nxml--Gene_Symbol_1
Genes (21): ATP6V0D2, BCL11B, BOC, CDH10, CDH11, DPT, EIF5A, ENPP2, GLI3, GPM6B, KRTAP19-1, LIMS1, LPAR6, NFIB, NREP, ROPN1, RUNX1T1, SEC14L4, SYCP1, ZIC4, ZNF423
